Gene lists read by software from the paper's tables and supplementary files (Rummagene). Names were converted to human gene symbols, whatever the organism studied; row order is not kept.

Genes (108): ADNP, ANKRD18A, ANKRD18B, APEX1, AR, ARID1A, ARNT, BPTF, BRD1, CHD4, CHD5, CKB, CPSF6, DDX5, DEK, GATAD2B, H1-4, H2AC1, H2AC11, H2AC12, H2AC14, H2AC18, H2AC20, H2AC21, H2AC25, H2AC4, H2AC6, H2AC7, H2AJ, H2AX, H2AZ2, H3-3A, H3-4, H3-5, H3C1, H3C15, HDGFL3, HMGB1, HMGB2, HMGN2, HNRNPA0, HNRNPA1, HNRNPH3, HNRNPL, HNRNPM, HOXB13, HP1BP3, KAT7, KDM3B, LMNA, MBNL1, MCM3, MEN1, MIF, MTA1, NCOR1, NCOR2, NDRG1, NFIX, NKX3-1, NONO, NUMA1, PARP1, PCBP1, PDS5A, PDS5B, PGK1, PGK2, PHIP, POLR2B, PPIA, PRKDC, PRPF8, PTBP1, PTCD3, RAI1, RBM14, RBM33, REPIN1, RPA1, SIM2, SLC12A3, SMARCA4, SMARCC1, SMARCC2, SMC1A, SMC3, SRRT, STIP1, SUMO1, SUMO2, SUMO3, SUMO4, SUPT16H, TARDBP, TBL1XR1, TMPO, TOP1, TRIM28, TRIM33, UHRF2, VAMP5, XRCC5, XRCC6, XRN2, ZFR, ZNF608, ZNF652
Column: 41388_2021_1887_MOESM4_ESM.xlsx-Supplementary_table_1-List_of_109_R1881-induced_AR_interactor_proteins_with_their_statistical_data_from_R1881_to_EtOH_comparison_in_limma_and_raw_MS_results
Caption: RNA expression of individual replicates (n = 2 for siCTRL DHT and n = **3**)  Supplementary Table 3

Genes (77): ADNP, APEX1, AR, ARID1A, ARNT, BPTF, BRD1, CKB, CPSF6, DDX5, DEK, GATAD2B, H1-4, HDGFL3, HMGB2, HMGN2, HNRNPA0, HNRNPA1, HNRNPH3, HNRNPL, HNRNPM, HOXB13, HP1BP3, KAT7, KDM3B, LMNA, MBNL1, MCM3, MEN1, MIF, MTA1, NCOR1, NCOR2, NDRG1, NFIX, NKX3-1, NONO, NUMA1, PARP1, PCBP1, PDS5A, PDS5B, PHIP, POLR2B, PPIA, PRKDC, PRPF8, PTBP1, PTCD3, RAI1, RBM14, RBM33, REPIN1, RPA1, SIM2, SLC12A3, SMARCA4, SMC1A, SMC3, SRRT, STIP1, SUMO1, SUPT16H, TARDBP, TBL1XR1, TMPO, TOP1, TRIM28, TRIM33, UHRF2, VAMP5, XRCC5, XRCC6, XRN2, ZFR, ZNF608, ZNF652
Column: 41388_2021_1887_MOESM4_ESM.xlsx-Supplementary_table_1-Unnamed_15
Caption: RNA expression of individual replicates (n = 2 for siCTRL DHT and n = **3**)  Supplementary Table 3

Genes (1276): ADNP, ADNP2, AEBP2, AFF1, AFF4, AGO1, AGO2, AHCTF1, AHR, ALKBH3, ALX4, APOBEC3B, AR, ARID1A, ARID1B, ARID2, ARID3A, ARID3B, ARNT, ARNT2, ARRB1, ASCL1, ASCL2, ASH1L, ASH2L, ASXL1, ATF1, ATF2, ATF3, ATF4, ATF5, ATF6, ATF7, ATF7IP, ATOH1, ATRX, AUTS2, BACC1, BACH1, BACH2, BAHD1, BANF1, BANP, BARHL1, BARX1, BARX2, BATF, BATF3, BBX, BCAT1, BCL11A, BCL11B, BCL3, BCL6, BCLAF1, BCOR, BDP1, BHLHE40, BHLHE41, BMAL1, BMAL2, BMI1, BPTF, BRCA1, BRD1, BRD2, BRD3, BRD4, BRD7, BRD9, BRF1, BRF2, BRPF3, BTAF1, BTF3, CALU, CAMTA1, CAMTA2, CARM1, CASP8AP2, CASZ1, CAVIN1, CBFA2T2, CBFA2T3, CBFB, CBX1, CBX2, CBX3, CBX4, CBX5, CBX6, CBX7, CBX8, CCND2, CCNT1, CCNT2, CCR5, CD34, CD59, CD74, CDC5L, CDCA2, CDK12, CDK2, CDK6, CDK7, CDK8, CDK9, CDKN1B, CDX1, CDX2, CEBPA, CEBPB, CEBPD, CEBPE, CEBPG, CEBPZ, CENPC, CENPT, CGGBP1, CHAMP1, CHAT, CHD1, CHD2, CHD3, CHD4, CHD5, CHD7, CHD8, CHRM2, CIC, CIITA, CLOCK, CNOT3, COIL, COPS2, CREB1, CREB3, CREB3L1, CREB3L2, CREB3L4, CREBBP, CREBL2, CREM, CRY1, CSDE1, CSNK2A1, CTBP1, CTBP2, CTCF, CTCFL, CTNNB1, CTRL, CUX1, DAXX, DBP, DCP1A, DDIT3, DDX11, DDX20, DDX21, DDX5, DEAF1, DEK, DICER1, DIDO1, DKK1, DLX1, DLX2, DLX4, DLX6, DMRT1, DMRT2, DNMT1, DNMT3A, DNMT3B, DOT1L, DPF1, DPF2, DPPA2, DR1, DRAP1, DROSHA, DUX4, DYRK1A, E2F1, E2F2, E2F3, E2F4, E2F5, E2F6, E2F7, E2F8, EBF1, EBF3, EBNA1BP2, EED, EGFR, EGLN2, EGR1, EGR2, EGR3, EHF, EHMT2, ELF1, ELF2, ELF3, ELF4, ELF5, ELK1, ELK3, ELK4, ELL, ELL2, EMSY, EMX1, EOMES, EP400, EPAS1, EPC1, EPO, EPOP, ERCC2, ERCC3, ERCC6, ERF, ERG, ESCO2, ESR1, ESRRA, ETS1, ETS2, ETV1, ETV4, ETV5, ETV6, ETV7, EVX1, EWSR1, EZH1, EZH2, F2RL1, FANCD2, FERD3L, FEV, FEZF1, FLI1, FOS, FOSL1, FOSL2, FOXA1, FOXA2, FOXC1, FOXD2, FOXD3, FOXF1, FOXF2, FOXG1, FOXH1, FOXJ2, FOXK1, FOXK2, FOXM1, FOXO1, FOXO3, FOXO4, FOXP1, FOXP2, FOXP3, FOXQ1, FOXR2, FUS, GABPA, GAPDH, GATA1, GATA2, GATA3, GATA4, GATA6, GATAD1, GATAD2B, GCG, GCSAM, GFI1B, GLI1, GLI2, GLI3, GLI4, GLIS1, GLIS2, GLIS3, GLYR1, GMEB1, GMEB2, GPS2, GREB1, GRHL1, GRHL2, GRHL3, GTF2A2, GTF2B, GTF2E2, GTF2F1, GTF2I, GTF3A, GTF3C1, GTF3C2, GUCY1B1, GZF1, H1-5, H2AX, H2AZ1, H3-3A, H3-3B, HAND1, HAP1, HBP1, HCFC1, HDAC1, HDAC2, HDAC3, HDAC4, HDAC6, HDAC8, HDGF, HECTD1, HES1, HES2, HES4, HES5, HES7, HESX1, HEXIM1, HEY1, HEYL, HHEX, HIC1, HIC2, HIF1A, HINFP, HIRA, HIVEP1, HIVEP3, HJURP, HLF, HLTF, HMBOX1, HMG20A, HMGA1, HMGN1, HMGN3, HNF1A, HNF1B, HNF4A, HNF4G, HNRNPL, HNRNPLL, HOXA1, HOXA10, HOXA11, HOXA13, HOXA2, HOXA4, HOXA5, HOXA6, HOXA7, HOXA9, HOXB1, HOXB13, HOXB2, HOXB4, HOXB5, HOXB6, HOXB7, HOXB8, HOXC11, HOXC13, HOXC6, HOXC8, HOXC9, HOXD1, HOXD11, HOXD13, HOXD4, HOXD9, HP1BP3, HSF1, HSF2, HSF4, ICE1, ICE2, ID1, ID2, ID3, ID4, IGF1R, IKZF1, IKZF2, IKZF5, IL1B, IL1RN, ILK, ING2, ING5, INO80, INSM2, INTS11, INTS3, IRAK1, IRAK4, IRF1, IRF2, IRF3, IRF4, IRF5, IRF8, IRF9, IRX2, IRX3, IRX5, ISL1, ISL2, JARID2, JAZF1, JDP2, JMJD1C, JMJD6, JUN, JUNB, JUND, KAT2A, KAT2B, KAT5, KAT7, KAT8, KCMF1, KDM1A, KDM1B, KDM2B, KDM3A, KDM4A, KDM4B, KDM4C, KDM5A, KDM5B, KDM5C, KDM6B, KLF1, KLF10, KLF11, KLF12, KLF13, KLF15, KLF16, KLF17, KLF3, KLF4, KLF5, KLF6, KLF7, KLF8, KLF9, KMT2A, KMT2B, KMT2D, L3MBTL2, L3MBTL4, LARP7, LCOR, LDB1, LEF1, LEO1, LHX2, LHX3, LHX4, LHX5, LHX6, LIN9, LMNA, LMNB1, LMO1, LMO2, LMTK3, LMX1B, LOXL1, LRWD1, LYL1, MAF, MAFB, MAFF, MAFG, MAFK, MAML3, MAP1LC3A, MAP2K1, MAPK1, MAX, MAZ, MBD2, MBD3, MBD3L2, MBD4, MBOAT4, MBTD1, MCM3, MCM5, MCM7, MDM2, MECOM, MECP2, MED1, MED12, MEF2A, MEF2B, MEF2C, MEF2D, MEIS1, MEIS2, MEIS3, MEN1, MEOX2, MIER1, MITF, MIXL1, MLLT1, MLLT3, MNT, MRE11, MSC, MSX1, MSX2, MTA2, MTA3, MTF1, MXD1, MXD3, MXI1, MYB, MYBL1, MYBL2, MYC, MYCN, MYF5, MYF6, MYH11, MYNN, MYOD1, MYOG, MZF1, NANOG, NBN, NCAPG, NCAPG2, NCOA1, NCOA3, NCOR1, NCOR2, NELFA, NELFE, NEUROD1, NEUROD2, NEUROG2, NEUROG3, NFAT5, NFATC1, NFATC3, NFATC4, NFE2, NFE2L1, NFE2L2, NFE2L3, NFIA, NFIB, NFIC, NFIL3, NFKB1, NFKB2, NFKBIA, NFRKB, NFYA, NFYB, NFYC, NHLH1, NIPBL, NKRF, NKX2-1, NKX2-2, NKX2-3, NKX2-5, NKX2-8, NKX3-1, NKX6-1, NME2, NONO, NOTCH1, NPAT, NR0B2, NR1D1, NR1H2, NR1H3, NR1I2, NR2C2, NR2E3, NR2F1, NR2F2, NR2F6, NR3C1, NR3C2, NR4A1, NR4A2, NR5A2, NRF1, NSD2, NUP98, OGA, OGT, OLFM2, ORC1, ORC2, OSR2, OTX1, OTX2, OVOL2, OVOL3, PAF1, PALB2, PARP1, PATZ1, PAX2, PAX3, PAX5, PAX6, PAX8, PBX1, PBX2, PBX3, PCF11, PCGF1, PCGF2, PCGF5, PCGF6, PDX1, PGBD5, PGR, PHF2, PHF20, PHF6, PHF8, PIAS1, PIAS4, PITX1, PITX3, PKNOX1, PLAG1, PLRG1, PMEL, PML, POLB, POLR2B, POLR2H, POLR2M, POLR3A, POLR3D, POLR3G, POLR3GL, POU2F1, POU2F2, POU3F2, POU5F1, PPARA, PPARD, PPARG, PPARGC1A, PRAME, PRDM1, PRDM10, PRDM11, PRDM12, PRDM14, PRDM2, PRDM4, PRDM6, PRDM9, PRKDC, PROX1, PRPF4, PSIP1, PSMA7, PTPN11, PTTG1, PYGO2, RAC3, RAD21, RAD51, RAG1, RAG2, RARA, RARG, RAX2, RB1, RBAK, RBBP4, RBBP5, RBCK1, RBL1, RBL2, RBP2, RBPJ, RCOR1, REL, RELA, RELB, REPIN1, REST, RFX1, RFX2, RFX5, RFX7, RING1, RLF, RNF2, RORA, RPA1, RPA2, RPE, RUNX1, RUNX1T1, RUNX2, RUNX3, RUVBL1, RXRA, RXRG, RYBP, SALL4, SAP30, SATB1, SCML2, SCRT1, SCRT2, SETD1A, SETDB1, SETX, SF1, SFMBT1, SFPQ, SGF29, SIN3A, SIRT3, SIRT6, SIX1, SIX2, SIX4, SIX5, SKI, SLC22A2, SMAD1, SMAD2, SMAD3, SMAD4, SMAD5, SMARCA1, SMARCA2, SMARCA4, SMARCA5, SMARCB1, SMARCC1, SMARCC2, SMARCE1, SMC1A, SMC3, SMC4, SMN1, SNAI1, SNAI2, SNAPC1, SNAPC2, SNAPC4, SNAPC5, SND1, SNRNP70, SON, SOX10, SOX11, SOX13, SOX15, SOX2, SOX3, SOX4, SOX9, SP1, SP140, SP2, SP3, SP4, SP7, SPDEF, SPI1, SPIB, SPIN1, SRC, SRCAP, SREBF1, SREBF2, SRF, SRPK1, SRPK2, SRSF3, SSRP1, SSU72, STAG1, STAG2, STAT1, STAT2, STAT3, STAT4, STAT5A, STAT5B, STAT6, SUMO1, SUMO2, SUPT20H, SUPT5H, SUZ12, SVIL, TAF1, TAF15, TAF3, TAF7, TAL1, TARDBP, TAT, TBL1X, TBL1XR1, TBP, TBX21, TBX3, TBX5, TBXT, TCF12, TCF21, TCF4, TCF7, TCF7L1, TCF7L2, TCFL5, TDRD3, TEAD1, TEAD2, TEAD4, TERF1, TERF2, TERT, TET2, TET3, TFAM, TFAP2A, TFAP2C, TFAP4, TFCP2, TFDP1, TFDP2, TFE3, TFEB, TGIF1, TGIF2, THAP1, THAP11, THAP4, TIAM1, TLE3, TLX1, TOE1, TOP1, TOP2B, TOX4, TP53, TP63, TP73, TRAF7, TRIM22, TRIM24, TRIM25, TRIM28, TRPS1, TRRAP, TSC22D4, TSHZ1, TTF1, TTF2, UBE2I, UBP1, UBTF, UHRF2, USF1, USF2, USP49, USP7, VDR, VEZF1, WDHD1, WDR5, WIZ, WRNIP1, WT1, WWTR1, XBP1, XRCC4, XRN2, YAP1, YBX1, YBX3, YY1, ZBED1, ZBED4, ZBTB1, ZBTB10, ZBTB11, ZBTB12, ZBTB14, ZBTB16, ZBTB17, ZBTB18, ZBTB2, ZBTB26, ZBTB33, ZBTB39, ZBTB4, ZBTB40, ZBTB42, ZBTB48, ZBTB49, ZBTB6, ZBTB7A, ZBTB7B, ZBTB8A, ZC3H11A, ZC3H8, ZEB1, ZEB2, ZFAT, ZFHX3, ZFP1, ZFP14, ZFP2, ZFP28, ZFP3, ZFP37, ZFP41, ZFP42, ZFP57, ZFP64, ZFP69, ZFP69B, ZFP82, ZFP90, ZFX, ZIC2, ZIK1, ZIM2, ZIM3, ZKSCAN1, ZKSCAN2, ZKSCAN3, ZKSCAN5, ZKSCAN8, ZMIZ1, ZMYM3, ZMYND11, ZMYND8, ZNF10, ZNF100, ZNF101, ZNF114, ZNF12, ZNF121, ZNF124, ZNF132, ZNF133, ZNF134, ZNF135, ZNF136, ZNF138, ZNF140, ZNF141, ZNF143, ZNF146, ZNF154, ZNF157, ZNF16, ZNF165, ZNF169, ZNF17, ZNF175, ZNF18, ZNF180, ZNF181, ZNF182, ZNF184, ZNF189, ZNF19, ZNF197, ZNF2, ZNF202, ZNF205, ZNF207, ZNF211, ZNF212, ZNF214, ZNF217, ZNF22, ZNF222, ZNF223, ZNF224, ZNF225, ZNF235, ZNF236, ZNF239, ZNF24, ZNF248, ZNF25, ZNF250, ZNF254, ZNF257, ZNF26, ZNF260, ZNF263, ZNF264, ZNF266, ZNF267, ZNF273, ZNF274, ZNF28, ZNF280A, ZNF280D, ZNF281, ZNF282, ZNF283, ZNF284, ZNF285, ZNF287, ZNF292, ZNF3, ZNF30, ZNF300, ZNF302, ZNF304, ZNF311, ZNF317, ZNF318, ZNF320, ZNF322, ZNF324, ZNF324B, ZNF329, ZNF331, ZNF333, ZNF334, ZNF335, ZNF337, ZNF33A, ZNF33B, ZNF34, ZNF341, ZNF343, ZNF346, ZNF35, ZNF350, ZNF354A, ZNF354B, ZNF354C, ZNF362, ZNF366, ZNF37A, ZNF382, ZNF383, ZNF384, ZNF391, ZNF394, ZNF395, ZNF398, ZNF407, ZNF41, ZNF410, ZNF414, ZNF417, ZNF418, ZNF419, ZNF423, ZNF425, ZNF429, ZNF430, ZNF431, ZNF432, ZNF433, ZNF436, ZNF438, ZNF439, ZNF44, ZNF440, ZNF441, ZNF442, ZNF445, ZNF449, ZNF45, ZNF454, ZNF460, ZNF467, ZNF468, ZNF479, ZNF48, ZNF480, ZNF483, ZNF484, ZNF485, ZNF486, ZNF488, ZNF490, ZNF492, ZNF496, ZNF501, ZNF502, ZNF506, ZNF512, ZNF513, ZNF516, ZNF518A, ZNF519, ZNF525, ZNF527, ZNF528, ZNF529, ZNF530, ZNF534, ZNF540, ZNF543, ZNF547, ZNF548, ZNF549, ZNF550, ZNF552, ZNF554, ZNF555, ZNF557, ZNF558, ZNF561, ZNF562, ZNF563, ZNF564, ZNF565, ZNF566, ZNF567, ZNF570, ZNF571, ZNF573, ZNF574, ZNF580, ZNF581, ZNF582, ZNF584, ZNF585A, ZNF585B, ZNF586, ZNF587, ZNF589, ZNF592, ZNF595, ZNF596, ZNF597, ZNF600, ZNF605, ZNF610, ZNF611, ZNF613, ZNF614, ZNF615, ZNF616, ZNF618, ZNF619, ZNF620, ZNF623, ZNF626, ZNF627, ZNF639, ZNF641, ZNF644, ZNF649, ZNF654, ZNF662, ZNF664, ZNF667, ZNF669, ZNF671, ZNF674, ZNF675, ZNF680, ZNF681, ZNF682, ZNF684, ZNF687, ZNF69, ZNF692, ZNF695, ZNF697, ZNF7, ZNF701, ZNF705G, ZNF706, ZNF707, ZNF708, ZNF71, ZNF711, ZNF714, ZNF716, ZNF730, ZNF736, ZNF737, ZNF74, ZNF740, ZNF749, ZNF750, ZNF75A, ZNF75D, ZNF76, ZNF764, ZNF765, ZNF766, ZNF768, ZNF770, ZNF774, ZNF776, ZNF777, ZNF778, ZNF780A, ZNF782, ZNF783, ZNF784, ZNF785, ZNF786, ZNF789, ZNF790, ZNF791, ZNF792, ZNF793, ZNF799, ZNF8, ZNF800, ZNF805, ZNF808, ZNF81, ZNF816, ZNF823, ZNF83, ZNF837, ZNF84, ZNF846, ZNF85, ZNF860, ZNF875, ZNF879, ZNF880, ZNF891, ZNF90, ZNF92, ZNF93, ZSCAN16, ZSCAN2, ZSCAN20, ZSCAN22, ZSCAN23, ZSCAN29, ZSCAN31, ZSCAN5A, ZSCAN5B, ZXDB, ZXDC, ZZZ3
Column: 41388_2021_1887_MOESM5_ESM.xlsx-1-Lisa_for_siSIM2_down-regulated_genes_in_DHT_conditions_without_an_androgen-regulation; 41388_2021_1887_MOESM5_ESM.xlsx-2-Lisa_for_siSIM2_down-regulated_genes_in_DHT_and_in_vehicle_conditions_without_an_androgen-regulation; 41388_2021_1887_MOESM5_ESM.xlsx-3-Lisa_for_siSIM2_down-regulated_genes_in_vehicle_conditions_without_an_androgen-regulation; 41388_2021_1887_MOESM5_ESM.xlsx-4-Lisa_for_siSIM2_up-regulated_genes_in_DHT_conditions_without_an_androgen-regulation; 41388_2021_1887_MOESM5_ESM.xlsx-5-Lisa_for_siSIM2_up-regulated_genes_in_DHT_and_in_vehicle_conditions_without_an_androgen-regulation; and 9 more
Caption: with the above interpretation of the ATAC-seq data, epigenetic Landscape In Silico deletion Analysis [3**4**]  Supplementary Table 4

Paper: PMC8266679
